Gene lists read by software from the paper's tables and supplementary files (Rummagene). Names were converted to human gene symbols, whatever the organism studied; row order is not kept.

Genes (1145): ABCC3, ABCG1, ABHD14A-ACY1, ABHD17C, ABHD2, ABLIM3, ABRACL, ABTB2, ACOT7, ACP6, ACSL5, ACTA2, ACTN1, ADAM10, ADAM28, ADAM8, ADAM9, ADAMTS12, ADAMTS2, ADAMTSL4, ADAP1, ADGRE5, ADGRF1, ADGRG6, ADM, ADORA2B, ADTRP, AEBP1, AGMAT, AGR2, AGR3, AGRN, AHNAK2, AHR, AKAP1, AKR1B10, AKR1C3, ALAS1, ALDH3A1, ALDH3B1, ALDOA, ALDOC, ALOX5, ALOX5AP, ALS2CL, ALYREF, AMIGO2, AMN, ANKRD22, ANLN, ANO1, ANP32E, ANTXR1, ANXA1, ANXA10, ANXA13, ANXA2, ANXA3, ANXA8L1, AOC1, AP1M2, AP1S3, AP2B1, APLP2, APOBEC1, APOL1, AQP5, AQP9, AREG, ARHGAP26, ARHGAP27, ARHGAP32, ARHGAP42, ARL14, ARL4A, ARL4C, ARPC1B, ARRDC1, ARRDC2, ASAP2, ASF1B, ASL, ASPH, ASPHD1, ASPHD2, ASPM, ASS1, ATAD2, ATP10B, ATP11B, ATP1B1, ATP2C2, ATP7B, ATP8B1, AURKA, B3GALT5, B3GNT3, B3GNT7, B4GALT4, B4GALT5, BACE2, BAG1, BAIAP2, BAIAP2L1, BAIAP2L2, BASP1, BATF2, BCAS1, BCL10, BCL2A1, BCL2L1, BCL2L14, BCL2L15, BEAN1, BGN, BHLHE40, BICD1, BID, BIK, BIRC3, BIRC5, BLACAT1, BMAL2, BMP4, BORA, BPGM, BPIFB1, BPNT1, BRIP1, BST2, BUB1, C19orf33, C1GALT1, C1QTNF3, C1orf116, C4BPB, C5orf46, C6orf132, C9orf152, CA9, CABLES1, CALD1, CALML4, CALU, CAMK2N1, CANT1, CAP1, CAPG, CAPN12, CAPN5, CAPN8, CAPN9, CASK, CBLC, CCL18, CCL20, CCN4, CCNA2, CCNB1, CCNB2, CCND1, CD109, CD2AP, CD300LF, CD47, CD55, CD58, CD82, CD9, CDA, CDC20, CDC42EP5, CDC6, CDCA3, CDCA7, CDCA8, CDCP1, CDH1, CDH11, CDH17, CDH2, CDH3, CDHR2, CDK1, CDKN2A, CDKN2B, CDKN3, CDS1, CEACAM1, CEACAM5, CEACAM6, CEACAM7, CELSR1, CEMIP, CENPE, CENPF, CENPK, CENPM, CENPU, CENPV, CENPW, CEP55, CERS6, CFL1, CGN, CHEK1, CHMP4C, CHST11, CIMAP1B, CKAP2, CKLF, CKLF-CMTM1, CKMT1A, CKS1B, CKS2, CLDN1, CLDN12, CLDN18, CLDN2, CLDN23, CLDN4, CLDN7, CLIC1, CLIC3, CLRN3, CLTB, CMPK2, CMTM3, CNIH4, CNNM4, COL10A1, COL11A1, COL12A1, COL17A1, COL1A1, COL1A2, COL3A1, COL5A1, COL5A2, COL7A1, COL8A1, COL8A2, COL9A2, COMP, CORIN, CORO2A, COTL1, COXFA4L3, CP, CRABP2, CRACD, CRIP1, CRYBG2, CST1, CST2, CST3, CST4, CST6, CSTA, CSTB, CSTF2, CTHRC1, CTSA, CTSE, CTSV, CTTNBP2NL, CXADR, CXCL10, CXCL14, CXCL3, CXCL5, CXCL8, CXCR4, CYBA, CYP2B6, CYP2C18, CYP2C9, CYP2J2, CYP2S1, CYP3A4, CYP3A5, CYP4F3, CYSTM1, DACT1, DAPP1, DDA1, DDX60, DDX60L, DEPDC1, DEPDC1B, DGAT1, DGKH, DHCR24, DHCR7, DHFR, DHRS9, DIAPH3, DIO2, DKK1, DKK3, DLGAP5, DMBT1, DNAJA4, DNAJB1, DNM2, DNTTIP1, DOCK5, DOCK6, DOK4, DPP3, DPY19L1, DPYSL3, DSC2, DSG2, DSG3, DST, DTL, DTX4, DUOX2, DUOXA2, DUSP5, E2F7, E2F8, ECM1, ECT2, EDAR, EDIL3, EDNRA, EFHD2, EFNA1, EFNA2, EFNA4, EFNA5, EFNB2, EGLN3, EHBP1L1, EHD1, EHF, EIF4E2, ELF3, ELF4, ELOVL6, EMB, EMP2, ENDOD1, ENO1, ENO2, EPB41L1, EPHA2, EPHA4, EPHB4, EPHX4, EPPK1, EPS8, EPS8L1, EPS8L2, EPS8L3, EPSTI1, EPYC, ERBB2, ERBB3, EREG, ERI1, ERO1A, ESPL1, ESRP1, ETHE1, ETNK1, EXPH5, EZH2, EZR, F11R, F2RL1, F5, FA2H, FAM3D, FANCI, FAP, FAR2, FAT1, FBP1, FBXO32, FDFT1, FEN1, FERMT1, FGD6, FGFBP1, FHL2, FLNA, FLNB, FN1, FOSL1, FOSL2, FOXD1, FOXF2, FOXL1, FOXM1, FOXQ1, FRMD5, FSCN1, FUT2, FUT3, FUT6, FXYD3, FXYD5, FZD2, GABRP, GALE, GALNT12, GALNT3, GALNT5, GALNT6, GAPDH, GATA3, GBP1, GBP2, GBP3, GCNT2, GCNT3, GDA, GDPD3, GFUS, GINS1, GJB2, GJB3, GLI2, GNA15, GOLM1, GPR35, GPR39, GPR87, GPRC5A, GPX2, GREM1, GRHL1, GRP, GRTP1, GSDMB, GSKIP, GSTP1, GTSE1, H1-0, H2AC19, H2AC25, H2AC6, H2BC11, H2BC21, H2BC5, H2BC9, H3C7, HAS3, HCAR3, HDGF, HELLS, HENMT1, HEPH, HHIP, HILPDA, HK2, HKDC1, HLA-B, HLA-F, HLA-G, HMGA1, HMGA2, HMGCS1, HMMR, HNF4G, HOPX, HOXA10, HOXA3, HOXB2, HOXB3, HOXB6, HOXB7, HOXC6, HPGD, HPSE, HRH1, HS3ST1, HS3ST3A1, HSD17B2, HSD17B6, HSPA1B, HSPA1L, HSPA6, ICAM1, ID1, IDH1, IFI27, IFI35, IFI44, IFI44L, IFI6, IFIT1, IFIT2, IFIT3, IGF2BP2, IGF2BP3, IGFBP1, IGFBP3, IGFBP5, IGFL2, IGSF9, IHH, IL18, IL1R2, IL1RAP, IL1RN, IL20RB, IL2RG, IL7, INAVA, INHBA, INPP4B, IQGAP3, IRAK2, IRF6, IRF7, ISG15, ISG20, ITGA11, ITGA2, ITGA3, ITGB1, ITGB4, ITPR3, JPT1, JUP, KCNE3, KCNK1, KCNN4, KCTD5, KIAA0930, KIAA1217, KIF11, KIF13B, KIF14, KIF18B, KIF20A, KIF23, KIF26B, KIF2C, KIF4A, KLF2, KLF4, KLF5, KLF7, KLHL7, KLK10, KLK6, KLK7, KLK8, KNL1, KPNA2, KRT16, KRT17, KRT18, KRT19, KRT20, KRT23, KRT6A, KRT6B, KRT6C, KRT7, KRT8, KYNU, LAD1, LAMA3, LAMA4, LAMB3, LAMC2, LBH, LCK, LCN2, LDAF1, LDHA, LDLR, LEF1, LEMD1, LGALS3, LGALS3BP, LGALS4, LGR5, LIF, LIPH, LLGL2, LMNB1, LMO4, LMO7, LOC100652777, LOX, LOXL2, LPAR5, LPCAT2, LPCAT4, LPP, LRP5, LRP8, LRRC15, LRRC31, LRRC66, LRRC8A, LRRFIP1, LRRN1, LSR, LY6D, LY6E, LY75, LYNX1, LYZ, MACC1, MACROD2, MAD1L1, MAD2L1, MAL2, MALL, MAP4K4, MARCKSL1, MARCO, MBOAT1, MBOAT2, MCEMP1, MCM2, MCM4, MCU, MDK, MECOM, MEGF6, MELK, MELTF, MET, MEX3D, MFGE8, MGAT4B, MGLL, MIA, MICAL2, MICALL2, MICOS10-NBL1, MICU1, MISP, MKI67, MLPH, MMP1, MMP11, MMP12, MMP14, MMP28, MMP7, MMP9, MOCOS, MPZL1, MPZL2, MPZL3, MROH6, MS4A8, MSLN, MSMO1, MST1R, MTFR2, MTMR11, MUC1, MUC13, MUC16, MUC17, MUC20, MUC3B, MUC4, MUC5AC, MUC5B, MUCL3, MVP, MX1, MX2, MXD1, MXRA5, MYD88, MYEOV, MYH14, MYL9, MYO1A, MYO5B, MYOF, MYRF, N4BP1, NAB1, NADSYN1, NAPEPLD, NAPRT, NBL1, NCAPD2, NCAPG, NCEH1, NCF2, NDC80, NDE1, NDNF, NECTIN2, NECTIN4, NEK2, NET1, NETO2, NFE2L3, NHS, NME7, NMI, NMU, NOX4, NPC1, NPC1L1, NPR3, NQO1, NR1I2, NREP, NT5DC2, NT5E, NUAK1, NUF2, NUP62, NUSAP1, OAS1, OAS2, OAS3, OASL, OCIAD2, OCLN, ODAM, OIP5, OLFM4, OLR1, ONECUT2, OPN3, OSBPL10, OSBPL3, P3H2, P4HA1, PADI1, PAK1, PALLD, PAQR8, PARD6B, PARP14, PARP3, PARP4, PBK, PCDH1, PCDH7, PCLAF, PCSK6, PDLIM3, PDLIM7, PDZK1IP1, PEDS1-UBE2V1, PELI1, PERP, PFDN2, PFKP, PGK1, PGM2L1, PHACTR3, PHF19, PHLDA1, PHLDA2, PI3, PIAS3, PIEZO1, PIGR, PIK3C2B, PIK3C2G, PITX1, PKM, PKP3, PLA2R1, PLAAT4, PLAC8, PLAT, PLAU, PLAUR, PLBD1, PLD1, PLEC, PLEK2, PLEKHA6, PLLP, PLPP2, PLPP4, PLS1, PLXNB2, PMAIP1, PMEPA1, PNKD, PNP, PNPLA3, POC1B-GALNT4, POF1B, PON2, POSTN, POU2F3, PPARG, PPL, PPP1R13L, PPP1R14C, PPP1R3B, PPP2R2C, PRC1, PRDX1, PRKCI, PROM1, PROM2, PRR11, PRR15, PRR5-ARHGAP8, PRR5L, PRRG4, PRSS8, PRXL2B, PSCA, PSMB8, PSMB9, PTBP3, PTGES, PTGS2, PTHLH, PTK6, PTPN12, PTPRF, PTPRH, PTPRR, PTTG1, PXDN, PYCARD, PYGB, RAB25, RAB27B, RAB31, RACGAP1, RAD51AP1, RALA, RAN, RAPGEFL1, RAPH1, RASAL2, RASSF7, RBM8A, REG4, RGS16, RHBDF1, RHBDL2, RHOF, RHPN2, RMI2, RNF128, RNF183, RNF19B, RNF213, RNF39, RRAS, RRM2, RSAD2, RTP4, RUMY1, RUNX2, RUSC1, RUVBL1, S100A10, S100A11, S100A14, S100A16, S100A2, S100A4, S100A6, S100P, SACK1A, SACK1B, SACK1D, SACK1E, SACK1H, SALL4, SAMD12, SAMD9, SAMD9L, SAPCD2, SBNO2, SCD, SCEL, SCIN, SCNN1A, SCO2, SCUBE3, SDC1, SDC4, SDR16C5, SEMA3C, SEMA4B, SERINC2, SERPINA1, SERPINB2, SERPINB3, SERPINB4, SERPINB5, SERPINH1, SERTAD4, SESTD1, SF3B4, SFN, SFTA2, SGMS2, SGPP2, SH2D3A, SH3KBP1, SH3RF2, SHB, SHCBP1, SHISA2, SHROOM3, SIM2, SINHCAF, SIRAL1, SKAP2, SLC11A1, SLC12A2, SLC16A1, SLC16A4, SLC16A5, SLC1A1, SLC22A3, SLC24A3, SLC26A9, SLC2A1, SLC35F2, SLC35F6, SLC37A1, SLC39A4, SLC44A1, SLC44A2, SLC44A4, SLC45A3, SLC4A11, SLC5A1, SLC5A3, SLC60A1, SLC67A1, SLC6A14, SLC6A20, SLC6A6, SLC6A8, SLC7A11, SLC7A7, SLC9B2, SLCO1B3, SLCO3A1, SLCO4A1, SLFN13, SLPI, SMAGP, SMC4, SMIM31, SMIM5, SMPD3, SMS, SORD, SOSTDC1, SOX11, SOX4, SOX9, SPAG1, SPARC, SPATS2L, SPDEF, SPICE1, SPINK5, SPINT1, SPINT2, SPIRE2, SPOCK1, SPRR1A, SPRR1B, SPRR3, SQLE, SRD5A1, SRD5A3, SRPX2, ST14, ST6GALNAC1, STAMBPL1, STAT1, STEAP1, STIL, STING1, STK26, STRIP2, STS, STX1A, STYK1, SUCNR1, SUGCT, SULF1, SULF2, SULT1B1, SULT1C2, SULT1E1, SYTL2, TACC3, TACSTD2, TAFA5, TAGLN2, TAP1, TCAIM, TCF7L2, TCN1, TEAD3, TES, TFAP2A, TFCP2L1, TFF1, TFF2, TFF3, TFPI, TFPT, TGFA, TGFB1, TGFB1I1, TGFBI, TGFBR1, TGIF1, TGM2, THBS2, TIGD1, TJP3, TK1, TLCD1, TM4SF1, TM4SF20, TM4SF4, TM4SF5, TMC5, TMC6, TMEM139, TMEM154, TMEM158, TMEM200A, TMEM265, TMEM44, TMEM45B, TMEM54, TMEM92, TMPRSS3, TMPRSS4, TMSB10, TMT1B, TNFAIP2, TNFAIP6, TNFRSF10A, TNFRSF11A, TNFRSF11B, TNFRSF21, TNFSF11, TNFSF15, TNFSF4, TNIK, TNNI2, TNNT1, TNS4, TOP2A, TOP6BL, TOX3, TPBG, TPI1, TPM2, TPM4, TPRG1, TPX2, TRAF4, TRAK1, TREM1, TRIB2, TRIM14, TRIM15, TRIM16, TRIM29, TRIM31, TRIM47, TRIM59, TRIP10, TRIP13, TRNP1, TRPM4, TSPAN1, TSPAN15, TSPAN5, TSPAN8, TSPO, TTC22, TTC9, TTK, TTLL12, TTYH3, TUBA4A, TUFT1, TXN, TYMP, TYMS, UBASH3B, UBD, UBE2C, UBE2L6, UBE2S, UBE2T, UGT1A1, UGT1A3, UGT8, UHRF1, ULBP2, UPP1, USH1C, USP18, VASP, VCAN, VDAC1, VDR, VGLL1, VILL, VNN1, VSIG1, VSIG10L, VSIG2, WFDC2, WNT2, WNT5A, XAF1, XDH, XRCC4, YOD1, YWHAZ, ZBED2, ZBTB7C, ZDHHC3, ZG16B, ZMYND8, ZNF185, ZNF365, ZNF703, ZNF827, ZWINT
Column: Table1.XLSX-Up-male-Unnamed_3
Caption: Click here for additional data file

Genes (402): AASS, ABAT, ABCA5, ABCA8, ABCC8, ACACB, ACADL, ACAT1, ACSM3, ADAMTSL3, ADCY1, ADCYAP1, ADH1B, ADHFE1, ADIPOQ, AKAP7, ALB, ALDH1L2, ALKAL2, ANGPT1, ANGPTL1, ANO5, ANPEP, AOX1, APOBEC2, APOH, APOLD1, AQP1, AQP12B, AQP8, ARMCX5-GPRASP2, ASB9, ATP4A, ATP8A1, AVPR1A, BACE1, BBIP1, BCL11A, BEX1, BEX2, BEX5, BHLHA15, BNIP3, BRSK2, BTG2, C2CD4B, C5, C6, C7, CA4, CACNB2, CADPS, CAMK1D, CAMK2N2, CAVIN2, CBARP, CBFA2T3, CBLN4, CBS, CCDC110, CCDC141, CCDC69, CCKBR, CCL2, CD36, CDO1, CEBPD, CFAP91, CFC1B, CFTR, CHAC1, CHGA, CHGB, CHRDL1, CHRM3, CHRNB3, CHST9, CIRBP, CLU, CNKSR2, COCH, COL4A3, COLEC11, CPA3, CPE, CRAT, CRH, CTH, CTNND2, CTRL, CTTNBP2, CUZD1, CXCL12, CYB5A, CYP39A1, CYP4V2, CYS1, DAPL1, DCDC2, DCLK1, DHRS2, DIRAS3, DLK1, DMD, DNASE1, DPEP1, DPP10, DPT, DTNA, DZIP1, EBF1, ECE2, ECHDC3, ECI2, EDNRB, EEF1A1, EGF, ELAPOR1, ELL2, ELOVL2, EMCN, ENPP1, ENTPD3, EPB41L4B, EPHX1, EPHX2, EPOR, ERN1, ERO1B, ERP27, ESRRG, F11, F8, FABP4, FAM107A, FAM217A, FGFR1, FGL1, FHL5, FIGN, FKBP11, FKBP5, FOSB, FREM1, FUT1, FXYD2, FXYD6-FXYD2, FYB2, G6PC2, GAD2, GALNT16, GAMT, GAS2, GATM, GC, GCAT, GDF10, GHR, GKAP1, GLS2, GMNN, GNAS, GNMT, GOLGA8N, GP2, GPAM, GPC3, GPHA2, GPM6A, GPM6B, GPR155, GPX3, GRB10, GSTA1, GSTA3, GSTA4, GUCA1C, GUCY1A2, HBA2, HBB, HEYL, HOGA1, HOMER2, HPN, HS6ST2, IAPP, ID4, IFRD1, IGFBP2, IGFN1, INS, ITIH4, ITIH5, JADE1, KCNAB1, KCNJ16, KCNJ5, KCNJ8, KCNK3, KIF1A, KIRREL2, KLB, KLF15, KLHL13, KLK1, LARP1B, LEFTY1, LGALS2, LIFR, LMO3, LONRF2, LPAR3, LYVE1, MAMDC2, MAP2, MAT1A, MCOLN3, MGAT4A, MKNK1, MMRN1, MPP7, MPPED2, MPV17L, MT1E, MT1F, MT1G, MT1H, MT1HL1, MT1M, MT1X, MT2A, MTUS2, MUC15, MYCL, MYRIP, NANOS1, NEDD4L, NEGR1, NEURL3, NEUROD1, NEXMIF, NIBAN1, NPTX2, NPY1R, NR5A2, NRCAM, NRTN, NTRK2, NUAK2, NUCB2, NUPR1, OGN, OLFM1, P2RX1, PAIP2B, PAK3, PAX6, PCDH17, PCDH9, PCDHB4, PCDHB5, PCSK1, PCSK2, PDCD4, PDE3B, PDE8B, PDGFD, PDIA2, PDK4, PDZK1, PEBP4, PELI2, PEX5L, PGBD5, PKHD1, PLCB1, PLCE1, PLCXD3, PLIN5, PLTP, PM20D1, PNLIPRP1, PNLIPRP2, PON3, PPP1R1A, PPP2R2D, PRDX4, PRKAR2B, PRLR, PROX1, PSAT1, PSMD6, PTGER3, PTGER4, PTPRN2, PTPRS, PTX3, PWWP3B, RAB26, RAB39B, RARRES2, RASD1, RASIP1, RBM20, RBP1, RBPJL, RCAN2, RGN, RHOBTB3, RNASE1, RNF144A, RNF212, RPL31, RYR2, SATB1, SCARA5, SCD5, SCG2, SCG3, SCG5, SCGN, SCN7A, SEC11C, SEL1L, SEMA6D, SERPINA5, SERPINA6, SERPINI1, SERPINI2, SETBP1, SFRP1, SFRP5, SFTPC, SGK1, SIDT2, SIGLEC11, SIK2, SIM1, SLC16A10, SLC16A7, SLC17A4, SLC1A2, SLC25A15, SLC25A27, SLC25A45, SLC30A2, SLC30A8, SLC38A4, SLC39A5, SLC39A8, SLC41A1, SLC43A1, SLC4A4, SLC7A2, SORBS2, SOX15, SOX6, SPAG4, SPIDR, SPX, SRPX, SSR4, SST, ST3GAL3, STC2, STXBP6, SV2B, SYBU, SYT4, TCEA3, TENT5C, TEX11, TFPI2, TGFBR3, TLCD4, TMED6, TMEM131L, TMEM170B, TMEM52, TMEM97, TMT1A, TP53INP1, TPCN2, TPST2, TRHDE, TRIM50, TRIM74, TSPAN7, TTN, TTR, TUSC3, TXNL1, USP9Y, VAV3, VEPH1, VLDLR, WNK2, XBP1, ZBTB16, ZMAT1, ZNF415, ZNF704
Column: Table1.XLSX-Down-male-Gene_symbol
Caption: Click here for additional data file

Genes (2044): ABCC10, ABCC5, ABHD17C, ABHD2, ABLIM3, ABR, ABRACL, ACBD3, ACER3, ACOT9, ACP5, ACSL4, ACSL5, ACTA2, ACTB, ACTN1, ACTR2, ACTR3, ACTR6, ACVR1, ADAM10, ADAM12, ADAM22, ADAM28, ADAM8, ADAM9, ADAMTS12, ADAMTS2, ADAMTS6, ADAMTS9, ADAP2, ADCY7, ADGRE5, ADGRF1, ADGRG1, ADGRG6, ADM, ADORA2B, ADORA3, ADPRS, ADSS2, AEBP1, AGFG1, AGPAT4, AGR2, AHNAK2, AHR, AHSA1, AIF1, AJUBA, ALAS1, ALDH3B1, ALDOA, ALKBH6, ALMS1, ALOX5, ALOX5AP, ALPK1, ALPK2, ALS2CL, ALYREF, AMIGO2, AMMECR1, AMPD2, AMPD3, ANGPT2, ANKFY1, ANKLE2, ANKRD10, ANKRD13A, ANKRD22, ANKRD29, ANKRD37, ANKRD50, ANLN, ANO1, ANOS1, ANP32E, ANTXR1, ANTXR2, ANXA1, ANXA10, ANXA11, ANXA2, ANXA3, ANXA8L1, AP1G1, AP1M2, AP1S3, AP2B1, AP3M2, APBB1IP, APBB2, APLP2, APOC1, APOE, APOL1, APTX, AQP5, AQP9, AREG, AREL1, ARFIP1, ARHGAP1, ARHGAP25, ARHGAP26, ARHGAP27, ARHGAP42, ARHGAP45, ARHGAP5, ARHGDIB, ARHGEF10, ARL10, ARL14, ARL4C, ARL6IP1, ARL6IP6, ARPC1B, ARPC2, ARPC5, ARPC5L, ARRDC2, ASAP1, ASAP2, ASB7, ASL, ASPH, ASPHD1, ASPHD2, ASPM, ASPN, ATF7, ATG7, ATIC, ATL3, ATP10A, ATP11B, ATP13A3, ATP1B3, ATP2A2, ATP2C1, ATP6V0E1, ATP6V1D, ATP6V1E1, ATR, AURKA, AXL, B2M, B3GNT3, B3GNT5, B4GALT5, BACE2, BAD, BAG3, BAG4, BAIAP2, BAIAP2L1, BAMBI, BANK1, BANP, BARD1, BASP1, BAX, BAZ1A, BBS12, BBS9, BBX, BCAS1, BCL10, BCL2A1, BCL2L1, BCL2L11, BCL9L, BCR, BEAN1, BGN, BHLHE40, BHLHE41, BICC1, BICD1, BICD2, BICDL1, BID, BIK, BIRC3, BIRC5, BLACAT1, BLCAP, BLVRA, BLVRB, BMAL2, BMP1, BMP2, BMP4, BNC2, BNIP3L, BOLA2B, BPGM, BPNT2, BST2, BTBD10, BTBD19, BTG3, BTK, BTN3A2, BUB1, BUB1B, C12orf75, C19orf33, C1GALT1, C1QA, C1QB, C1QTNF3, C1QTNF6, C1R, C1S, C1orf116, C1orf162, C1orf216, C1orf53, C1orf54, C2, C2CD3, C2CD4A, C3orf80, C4BPB, C5AR1, C5orf46, C9orf72, CABLES1, CACNB3, CACYBP, CALD1, CALHM2, CALU, CAMK2N1, CAMSAP2, CANT1, CAP1, CAPG, CAPN2, CAPN5, CAPN8, CAPRIN1, CAPS, CARD11, CARD19, CARMIL1, CASP8, CAST, CAVIN1, CBFB, CBL, CBLB, CCDC71L, CCDC74B, CCL18, CCL20, CCL26, CCL3L3, CCN4, CCNA2, CCNB1, CCNB2, CCR1, CCR7, CCRL2, CCT5, CD109, CD180, CD200, CD274, CD276, CD300A, CD300LF, CD37, CD40, CD44, CD47, CD52, CD53, CD55, CD58, CD59, CD6, CD80, CD82, CD83, CD84, CD86, CD9, CDA, CDC20, CDC25B, CDC42, CDC42SE1, CDCA7, CDCP1, CDH11, CDH2, CDH3, CDH6, CDK1, CDK19, CDK5RAP2, CDK6, CDK7, CDKN3, CDYL, CEACAM1, CEACAM5, CEACAM6, CEACAM7, CEBPB, CELSR1, CEMIP, CENPE, CENPF, CENPK, CENPM, CENPU, CENPW, CEP41, CEP55, CERS6, CETN2, CFAP300, CFH, CFHR1, CH25H, CHI3L1, CHIC1, CHIT1, CHML, CHN1, CHST11, CHSY1, CHSY3, CIMAP1B, CKAP2, CKLF, CKLF-CMTM1, CKS1B, CKS2, CLDN1, CLDN11, CLDN18, CLDN2, CLDN23, CLDN4, CLEC11A, CLEC2B, CLEC2D, CLEC4A, CLEC5A, CLEC7A, CLIC1, CLIC3, CLIC6, CLIP2, CLIP4, CLTB, CMPK2, CMTM3, CMTM6, CMTM7, CNIH4, CNNM4, CNTN3, COL10A1, COL11A1, COL12A1, COL16A1, COL17A1, COL1A1, COL1A2, COL3A1, COL4A1, COL4A2, COL5A1, COL5A2, COL6A3, COL8A1, COL8A2, COLGALT1, COMP, COPS8, COQ10B, COQ4, CORIN, CORO1C, CORO2A, COTL1, COXFA4L3, CPD, CPNE8, CRABP2, CRACD, CREB3L4, CREM, CRIP1, CRIP2, CRLF3, CRYBG2, CSE1L, CSF2RA, CSF3R, CSGALNACT2, CST1, CST2, CSTA, CSTB, CTDSPL, CTHRC1, CTLA4, CTNNA1, CTNNB1, CTNNBL1, CTPS1, CTSA, CTSB, CTSC, CTSD, CTSE, CTSK, CTSL, CTSS, CTSV, CTSZ, CTTN, CTTNBP2NL, CUL2, CUX1, CXADR, CXCL10, CXCL16, CXCL2, CXCL3, CXCL5, CXCL8, CXCR4, CYB5R4, CYBB, CYP1B1, CYRIA, CYSTM1, CYTH2, CYTIP, DACT1, DAPP1, DBN1, DCBLD1, DCBLD2, DCPS, DCTN5, DCUN1D1, DCUN1D4, DDA1, DDAH2, DDIT3, DDX60, DDX60L, DEDD2, DEGS1, DENND2D, DESI2, DGKH, DGUOK, DHCR24, DHCR7, DHRS9, DIAPH1, DIAPH3, DIO2, DKK1, DKK3, DLG1, DLGAP5, DNAJA4, DNAJB1, DNAJB6, DNAJC7, DNASE1L1, DNM2, DNMT1, DNTTIP1, DOCK11, DOCK5, DOCK6, DOCK8, DOK3, DOK5, DOP1B, DPCD, DPP3, DPY19L1, DPYSL2, DPYSL3, DRAM1, DSCC1, DSE, DSG2, DTL, DTX3L, DUOX1, DUOX2, DUOXA2, DUSP10, DUSP2, DUSP4, DUSP5, DUSP6, DYNC2H1, DYNLRB1, DYNLT1, DYNLT3, E2F3, E2F8, EBP, ECM1, ECT2, EDAR, EDIL3, EDN1, EDNRA, EED, EEF1E1, EEIG2, EFEMP2, EFNA1, EFNA4, EFNA5, EFNB2, EFS, EGFL6, EGLN3, EGR2, EHBP1L1, EHD1, EHD2, EHF, EIF4A3, EIF4E2, EIF5A2, ELF3, ELF4, ELK3, ELOB, ELOVL5, ELOVL6, EMG1, EMILIN2, EMP3, ENC1, ENDOD1, ENO1, ENO2, ENTPD1, EPB41L1, EPDR1, EPHA2, EPHA4, EPHX4, EPPK1, EPS8, EPS8L1, EPS8L3, EPSTI1, EPYC, EREG, ERG28, ERI1, ERO1A, ESM1, ETNK1, ETS1, ETS2, ETV1, ETV3, ETV5, EVA1C, EVI2A, EVL, EXPH5, EZR, F11R, F12, F2R, F3, F5, FA2H, FAM114A1, FAM20A, FANCD2, FANCI, FANK1, FAP, FARSA, FAS, FAT1, FBN1, FBXL20, FBXO32, FCER1G, FCGR2A, FCGR2C, FCGR3B, FDFT1, FERMT1, FERMT3, FEZ2, FGD2, FGD5, FGD6, FGF1, FHL2, FKBP10, FKBP14, FKBP1B, FKBP7, FLNB, FLT1, FMNL2, FN1, FNBP1, FNDC1, FOSL1, FOSL2, FOXC1, FOXC2, FOXD1, FOXL1, FOXM1, FOXQ1, FPR3, FRMD6, FRY, FSCN1, FSTL1, FUS, FUT2, FUT3, FXYD3, FXYD5, FYB1, FYN, FZD1, FZD2, G6PD, GALE, GALNS, GALNT10, GALNT3, GALNT5, GAPDH, GART, GAS2L3, GBP1, GBP2, GBP5, GCHFR, GCNT3, GEM, GFPT2, GFUS, GGPS1, GIMAP2, GIT2, GJB2, GJB3, GLI2, GLIS2, GLMP, GLT8D2, GLUL, GM2A, GMFB, GMFG, GMIP, GNA15, GNAI2, GNB4, GNB5, GNE, GNL2, GNS, GOLM1, GON4L, GPAT4, GPATCH2, GPATCH2L, GPATCH4, GPATCH8, GPC1, GPC6, GPCPD1, GPD2, GPN1, GPNMB, GPR137B, GPR183, GPRC5A, GPSM2, GPX1, GPX2, GPX8, GREM1, GRHL1, GRN, GRP, GSAP, GSDME, GSK3B, GSKIP, GSPT2, GSTP1, GTF2B, GTF2IRD1, GTPBP2, GXYLT2, GYS1, GZF1, H2AC19, H2AC6, H2BC11, H2BC21, H2BC5, H2BC9, H3-3A, H4C11, HACD4, HAPLN3, HAVCR2, HBEGF, HCAR3, HCCS, HCK, HDAC9, HDGFL3, HECW2, HELLS, HEPH, HES1, HIF1A, HILPDA, HIP1, HK1, HK2, HK3, HLA-A, HLA-B, HLA-DPA1, HLA-E, HLA-F, HLX, HMCES, HMGCR, HMGCS1, HMMR, HNMT, HNRNPAB, HOMER1, HOMER3, HOPX, HOXA3, HOXB2, HOXB3, HOXB6, HOXB7, HOXC6, HPS3, HPSE, HRH1, HS3ST1, HS3ST2, HS3ST3A1, HSD11B1, HSD17B6, HSP90AA1, HSPA1B, HSPA1L, HSPA6, HSPB1, HSPE1, HSPG2, HSPH1, HTRA1, HTRA3, HUS1, ICAM1, ICAM2, ICMT, ID1, ID3, IER3, IER3IP1, IER5, IER5L, IFI16, IFI27, IFI30, IFI35, IFI44, IFI6, IFIT2, IFITM1, IFITM2, IFITM3, IFNAR1, IFNAR2, IFNGR1, IFNGR2, IFT172, IFT22, IGF2BP2, IGF2BP3, IGFBP3, IGFBP5, IGFBP7, IGFL2, IGSF6, IL13RA1, IL15RA, IL18, IL1R2, IL1RAP, IL1RN, IL20RB, IL2RA, IL2RG, IL4I1, IL4R, IL7, INAVA, INHBA, INPP4B, INPP5D, INPP5F, INTU, IQGAP1, IQGAP3, IRAG1, IRAK2, IRAK3, IRF1, IRF6, IRF7, IRF9, ISG15, ISG20, ISG20L2, ISLR, ISM1, ITCH, ITGA11, ITGA2, ITGA3, ITGAM, ITGAV, ITGB1, ITGB2, ITGB4, ITGB5, ITGB8, ITGBL1, ITIH3, ITPR3, ITPRIP, IWS1, JAG1, JAK3, JPT1, JUNB, JUP, KATNAL1, KBTBD2, KCND2, KCNJ2, KCNK1, KCNN4, KCTD1, KCTD11, KCTD5, KDELR3, KDM5B, KHDC4, KHDRBS1, KIAA0930, KIAA1217, KIF11, KIF13B, KIF14, KIF20A, KIF26B, KIF2A, KIF2C, KIF3A, KIF4A, KIRREL1, KITLG, KLF2, KLF5, KLF6, KLF7, KLHL29, KLHL6, KLHL7, KLK10, KMO, KNSTRN, KNTC1, KPNA1, KPNA2, KRAS, KRT16, KRT17, KRT18, KRT19, KRT23, KRT6B, KRT7, KRT8, KRT80, KYNU, L3MBTL3, LACC1, LACTB, LAD1, LAIR1, LAMA3, LAMA4, LAMB3, LAMC1, LAMC2, LAMP3, LAMP5, LAMTOR2, LAP3, LAPTM5, LAT2, LATS2, LAYN, LBH, LCK, LCN2, LCP1, LCP2, LDAF1, LDHA, LDLR, LDLRAD4, LEF1, LEMD1, LEPROTL1, LGALS1, LGALS3, LGALS3BP, LGALS8, LGR5, LIF, LILRA2, LIMS1, LIMS4, LIPG, LIPH, LMCD1, LMNA, LMO4, LMO7, LOC100652777, LOX, LOXL1, LOXL2, LPAR5, LPCAT1, LPCAT2, LPCAT4, LPXN, LRCH1, LRCH3, LRP8, LRRC15, LRRC32, LRRC49, LRRC8A, LRRFIP1, LRRN1, LSG1, LSM4, LSM7, LST1, LTB, LTBP1, LTBP2, LUM, LY6E, LY75, LY86, LY96, LYN, LYPLA1, LZTS1, MACC1, MACF1, MACROD2, MACROH2A1, MAD1L1, MAD2L1, MAFF, MAFK, MAGOHB, MAL2, MALT1, MAML2, MAP3K8, MAP4K4, MAPK1, MARCKSL1, MARCO, MARVELD1, MAST2, MATN3, MBOAT1, MBOAT2, MBTPS2, MCEMP1, MCL1, MCM2, MCM3, MCOLN2, MCU, MCUB, MDFIC, MDK, MED1, MED19, MED31, MEGF6, MEIS3, MELK, MELTF, MET, METRNL, METTL8, MEX3D, MFAP2, MFAP5, MFGE8, MFHAS1, MGLL, MGP, MGRN1, MGST3, MIA, MICAL2, MICALL2, MICOS10-NBL1, MICU1, MIF, MINDY2, MITF, MKI67, MLF1, MLKL, MLLT3, MLPH, MMP1, MMP11, MMP12, MMP14, MMP28, MMP7, MMP9, MN1, MNDA, MOGAT1, MORC2, MOXD1, MPHOSPH6, MPZL1, MPZL2, MPZL3, MR1, MRC2, MRE11, MREG, MRPL14, MRPL44, MRPS12, MRPS17, MRPS6, MSANTD3-TMEFF1, MSLN, MSMO1, MSN, MSR1, MSRB2, MST1R, MSX2, MTFP1, MTFR2, MTMR11, MUC1, MUC20, MUC4, MUC5AC, MUC5B, MUCL3, MVP, MX1, MX2, MXD1, MXRA5, MXRA8, MYADM, MYD88, MYEOV, MYH10, MYL12A, MYL12B, MYO1E, MYO5A, MYO6, MYOF, MYRF, MZT1, N4BP1, NAA15, NAB1, NABP1, NADSYN1, NAGA, NAGK, NALCN, NALF1, NAMPT, NANP, NAP1L4, NAPG, NAPRT, NARF, NAV1, NAV3, NBDY, NBL1, NBPF20, NCEH1, NCF2, NCF4, NCK1, NCKAP1L, NCOA7, NDC80, NDE1, NDNF, NECAP2, NECTIN4, NEDD9, NEK2, NEK6, NEMP1, NET1, NEU3, NFE2L1, NFE2L3, NFKBIE, NFKBIZ, NFYA, NHS, NICOL1, NID1, NID2, NINJ2, NIT2, NKD2, NKIRAS2, NLN, NLRC5, NME1, NME7, NMI, NMU, NOD2, NOL3, NOP10, NOTCH3, NOX4, NPC1, NPL, NPR3, NQO1, NR1D1, NR2C2AP, NRAS, NREP, NRG3, NRIP3, NRP2, NSD2, NT5DC2, NT5E, NTMT1, NUAK1, NUCKS1, NUDCD3, NUF2, NUFIP2, NUP107, NUP155, NUP205, NUP210, NUP37, NUP58, NUP62, NUP85, NUP98, NUSAP1, NXT1, OAS1, OAS2, OAS3, OASL, OCIAD2, OGFOD1, OLFML2B, OLR1, OPN3, ORC2, ORMDL2, OSBPL10, OSBPL3, OSBPL8, OSCAR, OSER1, OSM, OSMR, P3H1, P4HA1, PABIR2, PACC1, PAK1, PAK2, PALLD, PALM2AKAP2, PANX1, PAPOLG, PAQR4, PAQR8, PARP12, PARP14, PARP3, PARP4, PARP8, PARP9, PATL1, PBDC1, PBK, PBX4, PCDH7, PCDHB14, PCDHB9, PCED1B, PCLAF, PCNX2, PCOLCE, PCSK6, PDCL, PDE4B, PDGFC, PDGFRB, PDLIM3, PDLIM4, PDLIM7, PDPN, PDXK, PDZK1IP1, PEA15, PELI1, PELO, PER3, PERP, PFDN2, PFKFB3, PFKP, PGK1, PGM2, PGM2L1, PGP, PHACTR1, PHB1, PHF14, PHF19, PHLDA1, PHLDA2, PHLDA3, PHTF2, PI15, PI3, PIAS3, PIEZO1, PIK3CD, PIK3IP1, PIK3R5, PIN1, PIP4K2A, PITX1, PKIA, PKM, PKP3, PKP4, PLA2G15, PLA2G7, PLA2R1, PLAAT3, PLAAT4, PLAC8, PLAU, PLAUR, PLBD1, PLCB4, PLD1, PLEC, PLEK, PLEK2, PLEKHA2, PLEKHA7, PLEKHA8, PLEKHB2, PLEKHG1, PLEKHG2, PLEKHM1, PLEKHO2, PLK2, PLOD2, PLOD3, PLPP4, PLS1, PLS3, PLSCR1, PLXDC2, PLXNA1, PLXNC1, PLXND1, PMAIP1, PMEPA1, PMP22, PNKD, PNKP, PNMA1, PNMA2, PNN, PNO1, PNP, PNPLA8, PNPO, POC1B-GALNT4, POF1B, POFUT4, POGK, POGLUT2, POLB, POLR1F, POLR2G, POSTN, POU2F3, PPARD, PPARG, PPFIA1, PPFIBP1, PPL, PPME1, PPP1R13L, PPP1R14C, PPP1R18, PPP1R1C, PPP1R3B, PPP2R2C, PPP3CA, PPT1, PRAG1, PRC1, PRDM1, PRDM6, PRDX1, PRICKLE1, PRKCI, PRKG1, PRMT2, PROM1, PROSER2, PRR11, PRR13, PRR5-ARHGAP8, PRR5L, PRRC2C, PRRG1, PRRG4, PRRX1, PRSS23, PRTFDC1, PRXL2B, PSCA, PSMA5, PSMB3, PSMB4, PSMB8, PSMB9, PSMD11, PSMD14, PSME4, PSRC1, PTAFR, PTBP3, PTGES, PTGS2, PTHLH, PTK2, PTK6, PTPN12, PTPN14, PTPN2, PTPN22, PTPRC, PTPRG, PTPRO, PTPRR, PTS, PTTG1, PTTG1IP, PUM3, PXDN, PYCARD, PYGB, PYGL, QTGAL, RAB11A, RAB20, RAB25, RAB27B, RAB31, RAB32, RAB34, RAB3B, RAB42, RAB5A, RAB8B, RABGEF1, RAC1, RAC2, RACGAP1, RAD51AP1, RAE1, RAI14, RALA, RALBP1, RALGPS2, RAN, RANBP1, RAP2B, RAPH1, RARRES1, RASA2, RASA3, RASAL2, RASEF, RASGRF2, RASGRP1, RASSF4, RASSF5, RASSF7, RBBP8, RBM12, RBM43, RBM8A, RBMS1, RBX1, RC3H2, RCC2, RCN1, RCN2, RCN3, REEP3, REEP4, REPS2, RFTN1, RGL2, RGPD2, RGS1, RGS10, RGS12, RGS16, RGS3, RGS4, RHBDF1, RHBDF2, RHBDL2, RHOC, RHOQ, RIGI, RILPL2, RIN3, RIPK2, RIT1, RLF, RLIM, RMC1, RNASEL, RNASET2, RND1, RND3, RNF111, RNF145, RNF183, RNF213, RNF217, RNF24, RNF39, ROBO1, RPE, RPGRIP1L, RPL39L, RPP40, RRAGC, RRAS, RRM2, RRP15, RRP7A, RSAD2, RSPH10B2, RSRC1, RTN2, RTN4, RTN4IP1, RTP4, RUFY2, RUMY1, RUNX2, RUNX3, RUVBL1, S100A10, S100A11, S100A13, S100A14, S100A16, S100A2, S100A4, S100A6, S100A9, S100P, S100PBP, SACK1A, SAE1, SALL4, SAMD5, SAMD9, SAMD9L, SAMSN1, SAR1A, SAT1, SCCPDH, SCD, SCEL, SCGB2A1, SCIN, SCNN1A, SCO2, SCUBE3, SDC1, SDC4, SDR16C5, SDS, SELL, SELPLG, SEMA3C, SEMA4B, SEMA4C, SEMA4F, SERINC2, SERPINB2, SERPINB3, SERPINB5, SERPINB7, SERPINB9, SERPINE1, SERPINH1, SERTAD1, SERTAD3, SESTD1, SETD4, SETX, SFN, SFRP2, SFRP4, SFTA2, SFXN1, SGCB, SGIP1, SGO2, SGPP2, SGTB, SH2D3A, SH3BGRL3, SH3BP2, SH3KBP1, SH3PXD2A, SH3PXD2B, SH3RF1, SHCBP1, SHISA2, SIM2, SIN3A, SINHCAF, SIPA1L2, SIRAL1, SIX1, SKAP1, SKAP2, SKIL, SLAMF8, SLC11A1, SLC12A7, SLC12A8, SLC15A3, SLC15A4, SLC16A4, SLC16A5, SLC16A6, SLC1A3, SLC20A1, SLC22A15, SLC22A3, SLC24A3, SLC25A14, SLC25A19, SLC25A29, SLC26A9, SLC2A1, SLC2A14, SLC2A3, SLC35F6, SLC38A6, SLC39A10, SLC39A11, SLC43A3, SLC44A1, SLC44A2, SLC44A4, SLC45A3, SLC45A4, SLC4A11, SLC5A3, SLC60A1, SLC6A14, SLC6A6, SLC6A8, SLC75A1, SLC7A11, SLC9A6, SLC9B2, SLCO3A1, SLCO4A1, SLFN11, SLFN12, SLFN5, SLPI, SMAD3, SMAGP, SMARCA4, SMC4, SMC6, SMG9, SMS, SMURF1, SMYD3, SNAI2, SNAPC1, SNAPIN, SNRPB, SNRPD1, SNX10, SNX20, SNX27, SNX9, SOCS3, SOD2, SORD, SORL1, SOWAHC, SOX11, SOX4, SOX9, SP100, SP110, SP140L, SPAG1, SPARC, SPATS2L, SPHK1, SPICE1, SPIN4, SPIRE1, SPOCD1, SPOCK1, SPP1, SPRED1, SPRY4, SPTBN1, SPTLC2, SQLE, SQOR, SQSTM1, SRD5A1, SRD5A3, SRGAP2, SRGAP2C, SRGN, SRI, SRPX2, SRSF1, SSH1, SSH3, SSPN, ST3GAL1, ST3GAL6, STAMBPL1, STAT1, STAT2, STC1, STEAP1, STEAP2, STIL, STING1, STK10, STK17B, STK26, STK3, STK38, STK4, STMN1, STMN3, STRN, STS, STX12, STX1A, STX4, STX6, STX7, STYK1, SUCNR1, SUGCT, SULF1, SULF2, SULT1C2, SUPT20H, SUSD1, SVBP, SYNDIG1, SYNE2, SYNRG, SYT11, SYT13, SYT17, SYTL2, TACC3, TACSTD2, TADA1, TAF9B, TAFA5, TAGAP, TAGLN2, TALDO1, TANC2, TAOK1, TAP1, TAP2, TBC1D7, TBCB, TBL1XR1, TBXAS1, TCAIM, TCF3, TCF4, TCF7L2, TCN1, TDO2, TEAD1, TESC, TFAP2A, TFCP2L1, TFE3, TFEC, TFF1, TFF2, TFPI, TFRC, TGFA, TGFB1, TGFBI, TGFBR1, TGIF1, TGIF2-RAB5IF, TGM2, THBS1, THBS2, THBS3, THEMIS2, THSD7A, THUMPD2, THUMPD3, THY1, TIGAR, TIGD1, TIMM17A, TIMM17B, TIMM50, TIMP1, TIMP2, TIMP3, TLCD1, TLCD3A, TLR1, TLR2, TM2D2, TM4SF1, TM6SF1, TMC5, TMC6, TMCC1, TMED7-TICAM2, TMEM132A, TMEM140, TMEM154, TMEM158, TMEM165, TMEM185A, TMEM200A, TMEM200B, TMEM265, TMEM44, TMEM45B, TMEM47, TMEM54, TMEM87A, TMPPE, TMPRSS3, TMPRSS4, TMSB10, TMSB15B, TMTC2, TNFAIP2, TNFAIP3, TNFAIP6, TNFAIP8L2-SCNM1, TNFRSF10A, TNFRSF10B, TNFRSF10D, TNFRSF11B, TNFRSF12A, TNFRSF1B, TNFRSF21, TNFSF10, TNFSF11, TNFSF13B, TNFSF4, TNIK, TNIP2, TOM1, TOP2A, TOP6BL, TOX3, TP53BP2, TP53I3, TP53RK, TPBG, TPM4, TPP2, TPRG1, TPST1, TPX2, TRA2B, TRADD, TRAK1, TRAPPC10, TREM1, TREM2, TRIB2, TRIB3, TRIM11, TRIM14, TRIM16, TRIM29, TRIM31, TRIM38, TRIM47, TRIM59, TRIM6-TRIM34, TRIM69, TRIM7, TRIO, TRIP10, TRIP12, TRIP13, TRNP1, TRNT1, TRPS1, TSC22D1, TSHZ2, TSPAN1, TSPAN14, TSPAN15, TSPAN5, TSPAN8, TSPO, TTC22, TTC39A, TTC9, TTC9C, TTK, TTLL12, TTLL5, TTYH3, TUBA1B, TUBA1C, TUBA4A, TUBB, TUFT1, TULP3, TWF2, TWIST1, TWSG1, TXN, TXNDC9, TXNRD1, TYMP, TYMS, TYROBP, UACA, UBA6, UBALD2, UBASH3B, UBD, UBE2D1, UBE2I, UBE2L6, UBE2N, UBE2S, UBE2T, UBE2Z, UBR4, UGCG, UGT1A3, UGT8, UHMK1, UHRF1, UIMC1, ULBP2, UNC5B, UPF3B, UPP1, UQCC4, USH1C, USP18, USP25, USP31, USP54, UTP25, VAMP3, VANGL1, VASH1, VAV1, VCAM1, VCAN, VCL, VDAC1, VDR, VEZT, VGLL1, VGLL4, VILL, VMP1, VNN2, VOPP1, VPS13C, VPS41, VSIG1, VSIG2, VSNL1, VWA5A, WARS1, WDFY1, WDR4, WDR41, WDR54, WDR72, WDR90, WFDC2, WIPF1, WNK1, WNT2, WNT5A, WRNIP1, XAF1, XPO1, XPO5, XRCC4, YAP1, YIPF1, YOD1, YPEL5, YWHAB, YWHAZ, ZBED6, ZBTB25, ZBTB43, ZC2HC1A, ZC3HAV1, ZCCHC10, ZCCHC2, ZDHHC20, ZDHHC3, ZDHHC7, ZFC3H1, ZFP1, ZFPM2, ZFYVE16, ZG16B, ZKSCAN5, ZMAT3, ZNF185, ZNF207, ZNF260, ZNF267, ZNF281, ZNF512, ZNF521, ZNF532, ZNF668, ZNF703, ZNF83, ZNF836, ZNRF1, ZPLD1, ZWILCH, ZWINT
Column: Table1.XLSX-Up-female-Gene_symbol
Caption: Click here for additional data file

Paper: PMC9643577 (part 2 of 4)
